Paper: PMC11962452
Gene lists read by software from the paper's tables and supplementary files (Rummagene). Names were converted to human gene symbols, whatever the organism studied; row order is not kept.

Column: pnas.2409325122.sd02.xlsx-Morphine_vs_Saline-Symbol
Genes (149): ALDH1A1, KANK4, PLAG1, HK2, NR4A1, PYROXD2, SPARC, SIPA1, UCP2, EFCAB6, COL12A1, PARM1, NFKBIA, TRIM25, ZFPM2, LBH, DPY19L2, B3GNT9, FDXR, CHRDL2, TMEM59L, ARHGAP6, EQTN, PALMD, DAPP1, TXNIP, ARL10, KLF8, SP9, PADI2, DUSP6, CMKLR1, ADAMTS2, ARRDC3, ZNF189, PABPC4, LGI3, EBF4, ASCC2, KLF2, SLC14A1, STAC, KLHDC7A, LTK, STYX, KLHDC8A, CYP26B1, SLC35D1, GSS, IGSF1, PVALB, FNDC1, TMEM256, CCDC62, SMIM1, CALB2, ELFN1, TMEM132C, FAM131C, IPCEF1, RPE65, KCTD4, ST8SIA2, TLR7, MOV10, CA14, DRC11, DDIT4, FOS, ZNF575, C2, TRIB1, GLRA3, TAC3, NCAPG, NPAS1, PPIL6, FAM20A, HTR3A, DIO3, HES1, CHRNA2, TMPRSS6, STEAP2, DUSP1, NEFH, TMBIM1, TGFBI, LRIG3, MOBP, POLA1, SH3BP2, ABCB4, PHLDA3, SEC14L3, C1QC, PSME2, KCNAB3, NEXN, PCDHGB4, APOD, SLC6A11, CORO6, COPRS, IRF5, OLIG1, TAGAP, APOLD1, PLEKHF1, EFHD1, TPRN, PLIN4, PRUNE2, XKR6, PCDHB1, SHCBP1, ADAMTS1, PIM1, GGH, AGT, CHRM5, DCXR, SGK1, CCDC34, CCDC112, KCNC4, SUOX, SLC67A2, SLC5A5, ATP13A4, COL9A2, KLHL1, SLC13A3, SOX18, PLCXD2, SEMA3C, PCDHA9, OLIG2, ACRBP, PIM3, HES5, FSTL5, LFNG, RECK, MEI1, PCDHGA10, KCNS3, BCDIN3D, FBXO46
